Paper: PMC2315649
Source: Rummagene, which extracts columns of genes from supplementary tables. Genes are given as human symbols even where the study used another organism, and not in the table's order.

Column: 1471-2148-8-83-S2.xls-Additional_file_1-Additional_file_1
Caption: Perl and BioPerl [40] and grouped in a FASTA file (with a maximum of **2**)  Additional file 2GenBank accession numbers of entries used to construct the concatenated alignment  Click here for file
Genes (43): RPL35, RPLP0, RPL39, RPL13A, RPL37, RPL36A, RPS27, RPL36, RPS16, RPL38, RPS7, RPL21, RPL15, RPL32, FAU, RPS9, RPL12, RPL3, RPL35A, RPLP2, RPL10A, RPL31, RPS17, RPS27A, RPS14, RPS6, RPS11, RPL27, RPS23, RPS12, RPL24, RPL23, RPS29, RPL22, RPS18, RPS26, RPL13, RPL37A, RPL11, RPL34, RPS8, RPS15, UBA52
